Paper: PMC7530896
Source: Rummagene, which extracts columns of genes from supplementary tables. Genes are given as human symbols even where the study used another organism, and not in the table's order.

Column: ja0c07726_si_002.xlsx-Top12-Unnamed_0
Caption: ja0c07726_si_002.xlsx
Genes (7): EEF1A1, ISOC1, ISOC2, NIT2, PARK7, TUBB4B, UCHL1

Column: ja0c07726_si_002.xlsx-enzymes_Ub_system-Unnamed_1
Caption: ja0c07726_si_002.xlsx
Genes (13): HECTD1, OTUB1, TRIM33, UBA1, UCHL1, UCHL3, USP10, USP15, USP19, USP24, USP5, USP7, USP9X
